Paper: PMC8970600
Source: Rummagene, which extracts columns of genes from supplementary tables. Genes are given as human symbols even where the study used another organism, and not in the table's order.

Column: Table_1.xlsx-Raw-GeneName; Table_1.xlsx-1_vs_2-GeneName; Table_1.xlsx-1_vs_3-GeneName; Table_1.xlsx-Protein-GeneName
Caption: Detailed information on the identified proteins and the raw MS data are provided in **Additional File 1**  Differentially expressed proteins identified in our study  Click here for additional data file
Genes (529): IGFALS, CDH1, APOL1, NHERF1, IGF2, ANPEP, CNTN1, SPARC, PYGL, ITIH4, VCAM1, MBL2, B3GNT2, FAM20C, HNRNPA1, SERPINC1, SELL, FSTL1, SPP1, C8B, LDHA, SERPINA1, FLNA, EPHA7, CFHR1, SERPINF1, CNDP1, HNRNPR, TULP4, KNG1, ATF6B, KIT, RARRES2, FSCN1, VAC14, CRP, PCOLCE, IGFBP4, APEX1, FTL, EPHA4, LAMC1, LAMP1, PGK1, IGF1, ARHGDIB, BTD, CSF1R, ILF3, TPI1, APOA2, SERPINA10, C9, A1BG, CDH2, CAVIN2, CHI3L1, CA1, APP, APOA1, SERPINA7, FKBP1A, ABI3BP, LAMA2, MST1, DAG1, GMFG, VPS13A, C1QA, THBS4, CSDE1, ARHGEF11, CAT, PKM, JCHAIN, HYOU1, PARK7, APOB, LMNB1, CDHR2, GPI, PROS1, NCAM1, IGFBP3, DENND5B, PON1, FGB, MRC1, CLEC11A, EFEMP1, TPM4, TTR, AKAP12, ADIPOQ, BST1, APOC4, VTN, HSP90AA1, DUT, FHAD1, ORM1, APCS, OLFM1, SERPIND1, IGFBP2, SERPINA4, PODXL, HLA-B, ITGA6, RBM15B, ACTBL2, CNPY2, LRRFIP2, PROZ, GPLD1, HBA1, ALCAM, ST6GALNAC1, ARHGDIA, CALU, FBXO39, GOLM1, MPO, AK1, IL1RAP, COL1A1, KLKB1, PSMA1, FLT4, VASN, GGCT, FUCA1, SERPINA6, HSPA1A, LGALS1, F9, MEGF8, C3, CORO1A, COL1A2, DBI, COMP, MTPN, LAMP2, DSG2, CYRIB, PPP1R13L, IGFBP7, SH3BGRL3, ENG, ANP32A, F10, IFT122, PTPRG, GPX3, CHGA, TUBA4A, APOC1, OIT3, SPN, TNC, SF3B2, HENMT1, HMGN2, PSMA6, ARHGAP23, SNED1, LRP1, C7, ABRACL, APOA4, PEBP1, HABP2, TPM3, UBR1, SOD3, CYP46A1, ACE, AMBP, NECTIN1, PTPRJ, PON3, AGT, ACTA1, UBE2V2, MTG2, CPN1, LILRA3, KLHDC10, CFB, DHX9, MMRN1, H1-5, PGLYRP2, COLEC11, CFAP97D1, CPB2, LCAT, BLMH, CDH13, COTL1, TNXB, SELP, ENDOD1, CAMKK2, CFL1, C1RL, PRDX2, PRSS1, CFHR2, UBA52, TAGLN2, HNRNPH2, DBNL, ENO1, SERPINA3, CD109, COL6A3, PI16, HNRNPA2B1, FN1, SERPING1, PLG, HEG1, GOLIM4, PTPRS, TGFBI, FCN3, ACTG1, AHSG, ROBO4, PZP, RSBN1L, LMAN2, C1orf56, PLTP, DNAJC21, NID1, B2M, GOT1, RAB7A, NEO1, RANBP1, CEP162, ITIH2, BABAM1, GSTP1, LSAMP, PPBP, LTF, LTBP1, ENO2, GC, F12, LUM, CLSTN1, C1S, ANXA1, CFHR5, COL11A2, WDR87, ANGPTL3, SAA1, CD44, APOE, FAT4, EZR, GGH, DBH, RNASE2, NAGLU, SHBG, ATRN, FCGBP, CAPG, MYLK, LRG1, ASGR2, CALM1, COL6A1, MYH9, LASP1, ECM1, IGFBP6, MIF, SELENBP1, GP5, PLXNA2, S100A9, HAGH, PSMA5, C1QC, SYTL4, C1QB, HLA-A, P4HB, QSOX1, APOC2, KRT1, C9orf50, PABPC1, VWF, MASP2, ASCC2, HLA-DPB1, CALD1, PLEK, KRT9, TIE1, ENPP2, CFI, LBP, CMPK1, CAP1, CA2, PSMA4, CST3, LGALS3BP, CPN2, PYCARD, RAD23B, BFSP1, PSMB4, AFM, SRGN, HBB, HPX, ICAM1, STMN1, C4B, ACTN1, PSMD1, LCP1, PVR, PGAM1, MYL12A, HGFAC, THBS2, FGL2, PSMB8, APOH, PCDH18, YWHAG, SNX3, CACNA2D1, C5, AMY1A, FGA, KIF2A, TPT1, TKT, POSTN, SLC38A10, NEXN, TLN1, SH3BGRL, S100A8, PIGR, PTPRF, TREML1, BMP1, MASP1, TPM2, TGOLN2, MCAM, NUCLEOLIN, PRG4, CFP, ALDOB, SERPINF2, SERPINA5, PFN1, PPIA, DENND4B, IL11RA, F13A1, RNH1, FGG, MAN2A1, AXL, RBP4, LDHB, ADAMTS13, FETUB, CD93, LYVE1, CHL1, CFHR3, ITIH1, C4A, UBE2N, ALB, SRP54, C8A, ADAMTSL2, FBLN1, MAN1A1, YWHAQ, TIMP1, NINL, SAA2, BCHE, MMP2, CAMP, FCGR3A, CP, THBS1, ALPL, GSN, CLU, CNN2, LPA, YWHAZ, HSPG2, ITIH3, MGAT1, TRPV6, DPEP2, CREB3L3, GK2, TMSB4X, PROC, PROCR, YWHAB, PTGDS, NUCB1, F7, TALDO1, G3BP1, GCLC, SPARCL1, CALR, PTPRC, CDH5, YWHAE, ICE1, MICAL2, C4BPA, HLA-C, C6, ALDOA, PDIA3, RAB14, CSRP1, KRT2, CFD, PCSK9, LAMB1, PPIB, NRP1, PTMA, MMP8, TNFSF13B, PSMA7, PF4, RBM39, LYZ, EPS15L1, HRG, H6PD, F5, CD5L, NOTCH1, PSMB1, DPP4, ICAM3, C1R, C2, CR2, ACY1, ETHE1, UBA1, GRN, CUTA, KIDINS220, GNPTG, CD163, CSTB, VIM, DEFA3, MSN, ACAN, CSPG4, BASP1, CD14, TXN, MYH11, HNRNPK, APOC3, QSOX2, NPM1, APMAP, ALDOC, GSR, HSPA8, CLEC3B, HSPA5, CRTAC1, SELENOP, ICOSLG, AMPD2, CFH, AZGP1, VCL, FUCA2, SOD1, SAA4, CLIC1, VASP, TFPI, GP1BA, GLIPR2, ICAM2, PDLIM1, HSP90B1, CTSD, PIGO, F13B, F2, APOM, F11, PGD, APOF, C8G, SET, RAB11A, OAF, BAHCC1, SUB1

Column: Table_1.xlsx-Protein-GeneName_1
Genes (529): CFB, AFM, GNPTG, FKBP1A, LYZ, DENND4B, IGFBP7, ATRN, IGFBP2, ALDOB, TFPI, FSTL1, C3, GSN, CNDP1, LYVE1, OAF, GPX3, TGFBI, SPN, LDHB, CTSD, AMBP, PTPRS, CAMKK2, PSMB8, CRP, GMFG, HSPG2, CFI, CDH1, PODXL, PI16, ALDOA, EFEMP1, LAMB1, ACAN, CALM3, CLIC1, SRP54, IL1RAP, ECM1, ITIH3, TAGLN2, FGG, SELENOP, ACY1, HNRNPR, ARHGEF11, C9orf50, RBP4, WDR87, LILRA3, ICAM2, SELL, CHI3L1, SLC38A10, FCGBP, SERPIND1, CFH, CSTB, ITGA6, PLTP, ARHGAP23, C9, CFAP97D1, HNRNPA1, ANXA1, NOTCH1, ITIH2, SERPINA5, GOT1, FBXO39, UBE2V2, C5, SPARC, CD109, DBH, CD5L, FLNA, C1RL, CAVIN2, HLA-B, CFHR2, PFN1, HPX, VPS13A, FGL2, RAB14, APOH, KRT1, BCHE, FLT4, C8G, HMGN2, DPEP2, APOC3, PDIA3, PGLYRP2, BFSP1, HSPA1B, KIDINS220, HAGH, C1QA, PSMB1, ALDOC, TRPV6, HRG, GSR, LDHA, ST6GALNAC1, CDH5, YWHAQ, JCHAIN, NEXN, ALPL, LUM, GCLC, B3GNT2, CA2, DPP4, MASP1, ENG, SERPINA1, S100A8, CHGA, C1orf56, LAMC1, HNRNPH2, MMP8, UBE2N, F12, CALD1, YWHAG, BMP1, SERPING1, SUB1, PEBP1, HENMT1, COTL1, FGA, CALU, SERPINA6, FAT4, GOLM1, FHAD1, S100A9, CAPG, PYGL, IGF1, APOC4, ADAMTSL2, IFT122, MEGF8, TTR, CD14, SAA2, CA1, TREML1, SOD1, NECTIN1, AMPD2, PSMA4, LCAT, MYL12A, PTPRJ, CEP162, PDLIM1, TNFSF13B, OLFM1, FTL, IGFALS, PTPRG, AGT, AHSG, MICAL2, PARK7, CFL1, TPT1, MAN1A1, PRDX2, LAMP2, MMP2, TXN, CACNA2D1, CSRP1, TUBA4A, TIE1, HBB, APOA1, ENO1, HLA-C, ACTG1, ICOSLG, CDH2, THBS2, SAA4, ILF3, BLMH, RSBN1L, APOA2, VAC14, NUCLEOLIN, F10, APOC2, NRP1, APOB, RNH1, CLEC3B, TKT, FSCN1, COMP, C8A, DHX9, PSMA7, CDH13, PGK1, NEO1, MPO, UBR1, PROC, HLA-A, LAMP1, PROCR, SERPINA7, PCDH18, BASP1, PLEK, MGAT1, ASGR2, PSMB4, CSPG4, ENDOD1, PGD, CYP46A1, ABI3BP, GK2, ROBO4, LSAMP, AZGP1, KLKB1, MMRN1, SNX3, H1-5, PIGO, DEFA3, CALR, CFHR3, IGF2, CFHR1, ABRACL, BABAM1, PON3, PGAM1, CR2, CSDE1, PTPRC, ACTN1, PRSS1, KIF2A, NPM1, ADIPOQ, MYH9, LRG1, MIF, TNC, FUCA1, C6, ANPEP, SET, POSTN, KIT, SHBG, ANGPTL3, C4A, CNTN1, STMN1, CPN2, EPHA4, MRC1, SPP1, ASCC2, FCN3, TPM3, LMNB1, HGFAC, SERPINA3, NUCB1, NAGLU, DSG2, TLN1, CPN1, ACE, C1QB, DBI, IGFBP4, PSMD1, YWHAZ, NHERF1, HSPA5, SERPINF1, UBA52, CLU, APOA4, PLG, HSP90B1, CP, C8B, RAD23B, APOL1, VASN, TPM2, SF3B2, COL11A2, COL1A2, C4BPA, ARHGDIB, CSF1R, PLXNA2, ACTA1, ENO2, TALDO1, COLEC11, PROZ, MCAM, QSOX2, GSTP1, F13B, ITIH1, PCOLCE, CLEC11A, F2, COL1A1, MYLK, APMAP, NINL, CDHR2, FUCA2, GPLD1, CORO1A, CREB3L3, PYCARD, AKAP12, KLHDC10, PRG4, F5, SPARCL1, C1S, IGFBP3, RBM39, MTG2, YWHAE, PCSK9, CMPK1, PPIA, ITIH4, CUTA, B2M, SH3BGRL, KNG1, FCGR3A, PABPC1, LRRFIP2, CLSTN1, FETUB, CFP, HABP2, LTF, APOC1, CHL1, DENND5B, PZP, CNPY2, PIGR, LRP1, PSMA6, CAP1, PTGDS, YWHAB, VIM, LGALS3BP, HBA2, F11, FN1, ACTBL2, HEG1, EZR, PTMA, ENPP2, AXL, CAMP, LASP1, CNN2, LBP, CD163, TPM4, VWF, PROS1, TPI1, GP5, IGFBP6, DUT, H6PD, MST1, QSOX1, GC, CD44, CRTAC1, CFD, C1QC, ORM1, HNRNPK, ANP32A, RARRES2, MSN, MYH11, LGALS1, TNXB, GRN, SERPINC1, APOM, SYTL4, VCL, F9, VASP, UBA1, EPS15L1, GPI, ICE1, FAM20C, PPP1R13L, PPIB, NCAM1, OIT3, RBM15B, HSPA8, PKM, APCS, KRT9, C2, MTPN, COL6A1, LAMA2, C1R, AMY1C, KRT2, ICAM1, C4B_2, TULP4, PVR, MAN2A1, EPHA7, NID1, PF4, ICAM3, SELP, SELENBP1, G3BP1, HLA-DPB1, PON1, COL6A3, RANBP1, BAHCC1, SH3BGRL3, VTN, VCAM1, DBNL, LCP1, PTPRF, CD93, SERPINA10, RNASE2, GOLIM4, FGB, SOD3, RAB11A, TIMP1, IL11RA, P4HB, CPB2, LMAN2, BST1, GGH, APOE, C7, HNRNPA2B1, HYOU1, ADAMTS13, TGOLN2, THBS4, A1BG, GGCT, GLIPR2, TMSB4X, SERPINA4, ALB, LTBP1, SRGN, APOF, F7, BTD, PSMA5, APEX1, SAA1, SERPINF2, LPA, AK1, MASP2, MBL2, ARHGDIA, GP1BA, THBS1, CYRIB, ATF6B, DAG1, CST3, SNED1, CFHR5, ALCAM, PPBP, APP, RAB7A, F13A1, HSP90AA1, FBLN1, DNAJC21, PSMA1, ETHE1, CAT

Column: fonc-12-848286.nxml--Gene_Name
Caption: relevant markers for pediatric NHL screening. The details of all DEPs are shown in **Table 2**  Differentially expressed proteins identified in B-NHL and T-NHL compared with the control by iTRAQ-based proteomic analysisCFBC3APOA4F2ITIH3C9LUMPPBPLRG1LCP1FGAAPOA2SERPING1ACTG1SERPINF2CLEC3BPGLYRP2THBS1SHBGAPOC3MPOF12PPIACDH5TNXBAPOC2CST3SEPP1FGBBCHESAA1APCSMST1APOC1COMPC4APF4PI16S100A8FBLN1HABP2HSPG2F11YWHAZCFHR1VIMTMSB4XCFHR5GP1BAATRNSOD3COL1A1ALCAMLDHACHL1SAA4PTGDSCOL11A2TREML1F13A1FGGCOTL1C4BPAICAM2BASP1NAGLUPEBP1COLEC11ABI3BPICOSLGH6PDTTRSRGNLYVE1THBS4PSMA1SH3BGRLFKBP1AIGFBP6SERPINA3ITIH4FN1AZGP1AGTHRGAMBPVWFSERPINA7TPM4MSNPON1PFN1VCLACTN1PRSS1CFDUBR1POSTNMBL2SPARCL1SCART1APOMCFL1CORO1AKITYWHAGCA2B2MPCOLCEGGHENGHLA-BCNTN1MTG2GGCT
Genes (115): TMSB4X, ATRN, C9, SPARCL1, C3, BASP1, COMP, ACTN1, FKBP1A, ALCAM, POSTN, PRSS1, GGH, SAA1, KIT, CLEC3B, APOC1, COTL1, CFD, IGFBP6, THBS1, CDH5, APOC3, VIM, F13A1, F2, PPIA, VCL, COL1A1, FBLN1, HLA-B, GGCT, VWF, PPBP, TTR, SERPING1, SOD3, AGT, FN1, CFB, CNTN1, MBL2, BCHE, COLEC11, F11, S100A8, APOA4, UBR1, CFHR5, YWHAG, AMBP, SERPINA7, B2M, CHL1, APOM, PF4, APOC2, HSPG2, H6PD, FGB, AZGP1, TNXB, SELENOP, ENG, C4BPA, YWHAZ, MPO, SERPINA3, MSN, ITIH3, PON1, PI16, SHBG, FGA, THBS4, ICOSLG, F12, ICAM2, LDHA, ITIH4, SH3BGRL, SRGN, MTG2, LYVE1, MST1, ACTG1, C4A, HABP2, SERPINF2, PCOLCE, PFN1, CST3, GP1BA, CFL1, APCS, APOA2, PSMA1, COL11A2, NAGLU, LRG1, CFHR1, FGG, PTGDS, PGLYRP2, ABI3BP, HRG, SCART1, TPM4, SAA4, LUM, LCP1, PEBP1, CORO1A, CA2, TREML1
